Gene lists read by software from the paper's tables and supplementary files (Rummagene). Names were converted to human gene symbols, whatever the organism studied; row order is not kept.

Genes (47): SUPT5H EIF3F TCEA2 EIF3L ETF1 COPS5 EIF3G LARS1 IARS2 FARS2 EARS2 NARS2 EEF1A1 DDX3X EPRS1 EIF5 SARS2 EIF2B5 AARS2 EIF3H EIF3I EIF3C EIF3E IARS1 EIF3D EIF2B1 EIF2S1 RARS1 EIF2A PARS2 KARS1 EIF3A DARS2 AARS1 EIF2B2 VARS2 FARSB EEF1B2 EEF1G MARS2 EIF3M CARS1 EIF3B FARSA NARS1 EIF3K EIF2S2
Column: EMBR-22-e52905-s009.xlsx-d-Unnamed_1
Caption: biological processes down‐regulated in X1 stem cells at 7dS and 30dS versus 1dS (Fig **EV1**)  Dataset EV1  Click here for additional data file

Genes (72): EIF3M PSMC3 PSMD10 EIF3H PSMD1 EIF2S1 PSMC2 CCT7 HSPD1 PSMA1 DDX3X EIF3A PSMD3 TRAP1 PSMB2 ETF1 CCT6A EEF1B2 PSMA5 PSMA7 PDIA2 EIF3G PSMD5 UCHL5 EEF1G PSMC1 PSMA4 PSMD13 EEF1A1 PPIC EIF2A PSMA2 PSMB5 PSMD12 EIF5 EIF2S2 DNAJB1 PSMA3 COPS5 EIF3L EIF3K PSMB3 EIF3F PSMD2 PSMD4 DNAJC7 ST13 PSMB6 PSME3 PSMC4 PSMC5 TUBA1C EIF2B5 EIF3B EIF3E PSMC6 EIF3C EIF3I EIF3D PSMD8 EIF2B2 PSMB4 PSMD11 PPIB PSMD9 CCT2 PSMD14 PSMA6 PSMB1 HSPA5 EIF2B1 PSMB7
Column: EMBR-22-e52905-s003.xlsx-d-Unnamed_1
Caption: expression to feeding conditions (1dS) at 30dS (cluster 1 in Fig EV1B and Dataset **EV2**)  Dataset EV2  Click here for additional data file

Paper: PMC8344900
